Paper: PMC5842186
Source: Rummagene, which extracts columns of genes from supplementary tables. Genes are given as human symbols even where the study used another organism, and not in the table's order.

Column: 12079_2017_Article_423.nxml--TRIM
Caption: TRIM proteins in the aetiology of blood cancers is summarised below and in Table **1**  Alterations in TRIM family members in blood cancersTRIM13MMTRIM19B-ALLLymphomaCMLTRIM24EMSTRIM33TRIM62
Genes (6): TRIM62, TRIM24, BCR, TRIM33, TRIM13, PML
